Source: Rummagene, which extracts columns of genes from supplementary tables. Genes are given as human symbols even where the study used another organism, and not in the table's order.

Genes (308): POC1A, KCNA6, SLCO3A1, CCDC93, CELF5, ADNP2, ZNF107, SUN5, AKAP6, HOOK2, GCSAML, NLRP8, EPHA10, PKD1L2, APAF1, MCUB, KIF6, CCL25, TRIM69, EFTUD2, KIAA0319L, MUC16, LAMA4, SIGLEC5, XDH, NAV2, CSAD, CDKAL1, PCSK5, ZNF441, CXADR, KLK11, ZXDC, TMEM231, PKD2, IL2RA, ZNF716, COL27A1, DNAJC30, MACROD2, CHST12, PLA2G3, OR12D2, MOB3B, DCUN1D1, WRN, DTD1, OR12D3, SETDB2, TTC3, NLRC3, ARHGAP22, ABO, FLACC1, DCAF10, OR5D16, CCDC170, TAF1B, GABRA1, TSPAN18, ZNF568, CHMP7, OTUB2, ZNF844, RAB11FIP2, KRT3, SLC29A2, PPFIBP2, PTPN22, COL4A6, CA9, PSCA, HABP2, TMEM151B, SESN1, MAP3K9, COL6A3, PSEN2, OPA3, NELL1, SDK1, MYLK4, C22orf39, LMOD2, C15orf62, MROH2A, CHST9, PHF11, BTNL8, SPATA13, IDH3A, FCRL5, ADCYAP1R1, CCNP, LARS1, PLB1, MAGEA11, KIAA1210, ZNF45, CYP2C8, TNC, ZNF526, ZNF33B, DDX56, ACSL1, GALNTL5, GBP6, MYO3B, BUD23, NTRK2, NAIP, APOL2, ZNF221, SCML4, TIGIT, SPATA6, MS4A3, PGPEP1, GMPS, PADI2, XPO7, TAS2R31, LYPD5, OR4E2, CAMKK2, NCKAP5, CFAP95, ABCA13, MYH13, ALG12, ZNF229, CRX, NIPSNAP1, CDK6, SH2D5, BEAN1, RIPOR2, DPY19L1, CLCN6, OR5P2, LPP, ANTXRL, CPLX2, BSDC1, CADPS, ATP5MC3, ADGRE1, ITGB4, STING1, LTBP1, WDFY1, GLI3, SLAMF6, PIF1, BUB1B, KNTC1, FAM114A2, ASCC3, ITIH5, CAMK2A, XIRP1, UGT3A2, OR10X1, OR4A5, EFR3B, CETP, MAN1C1, FRMD7, GPR176, PLEKHG7, ZNF585A, TRPV3, SLC6A5, TF, TXK, ENO4, SEPTIN6, DRC3, SCN8A, MLH1, MKKS, MGAT5, EVC, PEX5L, WFS1, GAB4, C10orf53, DMXL1, KLRD1, SDK2, VWA8, LYRM4, CR2, MON2, PKP2, MCPH1, ZCCHC2, VIPR1, TGM4, ALDH1A2, SEZ6L2, VWF, AFAP1, JRK, SLIT3, DUSP22, RARG, NUBPL, DBT, ATP1A2, SEMA3A, RAB31, FAT2, HEPHL1, BEND7, KIR3DL3, TERB1, STAB2, PTH, RECQL4, ATMIN, KNL1, CAPN5, GSTZ1, KLF7, ONECUT2, ESCO2, KPNA4, CUX1, SLC39A12, TSHZ2, SERPINB11, MPP1, MYO9B, DSP, SYNE2, SUPT20H, FLT3, EFCAB5, MUC19, THOC5, NAPRT, ATM, POLR1E, AKR1C1, CDHR2, HLA-DOA, LRP1B, GBP1, SUPT4H1, EHBP1L1, ARHGAP33, PTP4A2, UQCR10, BTNL3, LIMCH1, SYT17, STRIP2, CPQ, ANKRD26, ARHGAP31, AGXT2, XIRP2, SELENOI, SNRNP40, PROP1, HLA-C, NTRK1, ARHGEF40, CCNT1, DYNC1LI2, FANCA, COBL, DNAJC16, SLC12A6, CHAMP1, AREG, NYNRIN, SLC22A1, FCRLA, TRPV5, SPATC1L, ANXA6, RAMP3, VAT1L, CACNG8, TMEM207, BAZ1B, DCDC2, CD163, CHI3L1, PAX8, MUC12, CDH23, DDX23, MAGEB16, PRRC2A, KIR2DL3, TPPP2, MYH1, SLC25A12, AGMAT, SEPTIN14, ECM1, PIK3R5, HCN1, TLX1, ITPR2
Column: 13059_2015_660_MOESM2_ESM.xlsx-Supplementary_Table_1-Exons_overlapped_by_Bin

Genes (1394): TMEM231, SHISA9, SLC5A8, WDR87, PHF2, MTSS2, GMDS, RERG, GPR137B, STOX1, RRM2, DIS3L2, PPFIBP1, RAD51B, ABL1, SPAG1, TEX11, RGS3, CACNA2D3, DYNLT5, DPYSL2, TRPM8, CACNG8, GRIN2A, WSCD2, CASP7, NAB1, RXFP1, PHACTR1, LYRM4, HTR7, CCDC146, SCG5, MALRD1, ZNF441, PDZRN3, SDK1, GALNT18, NDUFA6, CGGBP1, SKAP1, NUMB, SLC6A6, TAF1B, ULK4, RASSF6, C8orf34, BTBD2, KIAA0825, STARD10, NHSL2, PDE4D, RANBP17, AVEN, ANKRD44, STRN3, LRRFIP2, PPM1H, PEX2, GPC3, CYP2E1, SCAPER, NEK10, LDB2, CSMD3, CTNNA2, USP30, SMURF1, KNTC1, FAM151B, EYA4, ARID5B, CDHR2, GSTZ1, SYNRG, CSGALNACT1, UMAD1, RYR2, PCDH15, NFATC1, SLC12A6, GSDMB, PTPRA, EFR3B, UGT3A2, PUM2, RBFOX1, PALLD, FOXN3, AFG2A, GNAQ, DEAF1, FBXL7, ATP9B, MTUS2, CELF2, CEP192, GKN1, SV2B, RALB, MACROD2, CDIP1, RPTOR, WDR70, CALN1, EXPH5, CAPSL, MSRA, TYR, RAP1GAP2, TMEM131, INPP1, BHLHE40, COL23A1, SUCLG1, SEC14L1, TECPR2, PCOLCE2, INPPL1, CAB39L, CLCN6, TOX2, PIEZO2, GABBR2, ETFA, CPLX2, MED16, AK8, NFASC, PAPPA2, NKAIN2, TJP2, LARS2, ADA2, ZNF618, PHF21A, RHOJ, ADCY10, VPS37C, ITPR1, NF2, CREB5, CAP2, PCDH11X, FUNDC2, CCN4, ADCY5, NOS1, CCDC15, TLCD4, LPP, CHAMP1, KCNK3, PGM1, RAI14, AURKA, ROR2, ZNF157, RPE65, ALS2CL, UBR1, SERPINE2, NOX4, NCOA7, FNDC3A, CRMP1, M1AP, TPO, GRID2, MAL2, TMEM39A, CHD7, CUX1, JAZF1, EXOC4, HLF, NSMAF, FANK1, CYLD, SCARA5, CPEB4, MCCC2, CREBRF, NSUN6, EPB41L5, LMO7, NEURL1B, NAV2, DOP1B, POU6F2, ZNF521, TMEM108, VWF, RASA3, ANO7, TBC1D7, NCMAP, KCNJ6, R3HDM1, SLC41A3, CNTN5, XDH, CTIF, RIPK2, WDR7, NRIP3, CYSTM1, KHDRBS2, ZFAND6, CPZ, BTNL8, CABLES1, CHST9, ACTL8, CCDC126, ZNF385D, PKD2, NALF1, SEMA5A, PTCHD4, MYRIP, POC1B, DNAJC6, AUTS2, HPSE2, SHPRH, VAV2, PARD3B, CCDC32, SSBP2, BANK1, PLD1, SHC4, KCNK10, DAB1, ESR1, SUCLG2, SPARCL1, LARGE1, USP40, FREM3, CEP112, TRPC7, PPEF1, PARVB, CFAP57, XAB2, SPATA16, CSNK2A2, SLC22A12, IWS1, CMIP, GRID1, PACS1, PTPRE, ST3GAL1, FHIT, BEND4, BEAN1, MECR, KNL1, ZSWIM6, XKR6, LEMD3, DOCK2, WNT5A, APIP, GPR156, CTCFL, ABI3BP, MARCHF1, TPD52, KPNA4, SPATC1L, NRP2, ATOSA, PRAG1, A1BG, CDK13, KCNH8, CNTNAP2, NTRK1, GRM1, ELP4, ELAPOR2, ZNF423, SLC39A8, FBXO17, SNPH, LARS1, SLC23A2, UBASH3B, SEMA3A, ZFYVE28, MCM5, DYSF, ZUP1, MYO1E, CAPN5, NBAS, ST3GAL3, TENM4, CLEC2D, AK5, EBF1, ASB2, GEN1, ADAMTS6, CIT, GGNBP2, CHD6, SPICE1, PICK1, SUN5, ZNF711, ALDH18A1, TF, SLC6A5, TNPO1, DAB2IP, TAF3, ADGRB1, RSBN1L, PCDH7, EXOC6B, BCAR3, HMGCLL1, PHF14, HIP1, THSD4, ABTB3, GRAMD1B, KAZN, ZZZ3, TRMT9B, ENOX1, JDP2, SUGT1, PRKG2, CARMIL1, RABL3, DSCAM, IL16, GBP6, CSAD, EBP, RFX7, GRIP1, FAM194C, SLC44A3, ATG5, USP7, TBCE, KCNQ5, TARS3, TAFA2, KCTD16, SLC39A12, FCHSD2, MRPL48, HEXD, SIRPB1, PCSK5, PKD2L2, FAAH2, PRKCH, RAPGEF4, NPRL3, SLC12A9, ABCC2, NDRG4, SND1, COL14A1, ANGPT1, COG5, BGN, SYCP1, LYPD5, PDZD8, BUD23, IPCEF1, C7, CAMTA1, BCAS1, WDR72, ZCWPW1, FER1L6, NEK3, ST6GAL2, PUDP, IQCB1, ACSS3, SEMA6D, MLLT3, RREB1, DCDC2, CDK6, TRHR, PKP2, DNMT1, MCCC1, SKA2, MYO10, RABGAP1L, GABRR1, SHTN1, HTRA3, MECOM, ANKIB1, SLC39A11, ZFPM1, COL5A1, C12orf75, CDKAL1, MSI2, DYNC1I1, MAPRE1, MSRB3, BRD7, SLC25A21, PDE8B, CDH23, ADAM12, PPARGC1A, ERC1, CACNA1E, CACNA2D2, MET, KAT6B, OLA1, HLCS, SELENOS, SCEL, ARHGAP18, NOX3, FBXO3, AFAP1L1, CDYL2, GLYR1, SPINK4, ALK, RNF138, ALG14, PASK, RAB31, LTBP1, ACSBG1, SCN8A, EVC2, ANK3, NPAS3, PACRG, FAM114A2, TIAM1, LMNTD1, ARHGAP15, EEFSEC, PITPNC1, CACNA1S, CWH43, GPR39, TACR3, RAPGEF5, AP3B1, ANKS1B, ZNF496, DMD, DUSP22, EFCAB14, WWP1, MINDY2, KCNA6, TMPRSS6, SUPT3H, OCA2, PRKCQ, SNTG2, USH2A, ZAP70, SPEF2, RCBTB1, CYRIB, ATP1A2, STXBP3, LYST, ARHGAP42, CRTC2, MMP16, SYNE1, KIF11, RETREG1, WDR86, RIPK4, AGAP1, NT5DC3, TRANK1, FREM1, ST6GALNAC6, AGPAT3, BLK, FYN, ANKRD33B, MYO9B, FAR2, ST6GALNAC3, PLXNA4, PDE1C, KIF13A, KIDINS220, ZNF230, LINGO2, TTC13, MED12L, CCM2, GRIN3A, POP1, SYNE3, NAALADL2, GAS7, ETV6, OPN3, PRKAR1A, CSMD1, SHB, IDH3A, ANO2, THSD7A, CEP128, NTRK2, HSPBAP1, PDLIM1, DHRS3, GRIK4, FAM228B, CDH12, LIN52, GARNL3, DAP, ARL15, FSTL5, FTO, ATMIN, CAPZB, USP25, FAM13A, PPP2R5B, STAP1, DNAJA3, PHYKPL, ANXA10, SCD5, ZNF407, STIM1, TSHZ2, SDC2, TSPAN18, SNX29, ACSL1, DLC1, TFCP2L1, SOAT2, ANXA9, GRAMD1A, TGFBI, CCAR1, FAF1, SGCG, SLC37A1, CRACR2A, AFAP1, CDH13, ZC2HC1A, GRIN2B, ATF7IP2, PLXDC2, SRP19, SLC44A5, KALRN, ATG7, SEMA3E, GTF2E2, WDFY1, GABRR3, FDX1, MCC, XRCC5, YTHDC2, JARID2, GREM2, CNTN6, ASIC2, TRPC6, UBN1, ABCA3, PHACTR3, FRMD4B, FHAD1, ATPAF2, DTWD2, USP45, HPCAL1, GRM3, LRBA, COLGALT2, STEAP3, CHST13, SVOPL, TAOK1, EPB41L3, SLC35C1, PTPRC, IGSF3, PEX13, HIVEP1, ZNF462, MICAL2, PRKG1, PSMA1, USPL1, MICU2, STK32B, RASGEF1A, ACLY, COL6A2, AKAP6, PKD1L1, MYH13, TTC7A, SLC25A37, SORCS3, NTM, IL1R1, SLC2A14, PHLDB2, SCN2A, SPATA18, RLF, ALPK1, NUP98, SWT1, MEP1A, FAM193B, TRPM6, CUBN, VPS53, SH3RF3, LUZP2, CDK14, NUBPL, ZNF331, RORB, ZNF138, PARP14, CMBL, GRM8, PALD1, C11orf65, SQOR, PPP1R12A, ASCC2, FRMD7, TSPAN11, MYT1L, ROBO1, PRDM11, A2M, RTN1, EAF2, HS3ST4, FBXL17, C1GALT1, SAMD4A, BSDC1, MAST4, SYT1, TAX1BP1, ABCC4, CACNA1I, CDH2, CBLB, SLC24A4, EYA2, SGCZ, PCNX2, PLA2G4A, LRP1B, WWC2, ZNF25, ATP6V0A4, MANBAL, ELMO1, ITPKC, PLA2G4C, ZRANB3, PIGL, PLEKHA5, DERA, PEBP4, CNTNAP5, CELF5, CSF1R, DNAJB6, SCML4, KCNB2, MYH7B, MCF2L, ZSWIM5, PTGFRN, GALNT2, LHX4, ARHGEF40, TMEM132C, NRG2, FYB2, APOL2, DTNB, EPS15L1, CPD, CAV2, COL15A1, AMPD3, SPATA33, TRAPPC12, DRC8, ABCA13, HIVEP3, BRD3, TRPV4, TMEM135, ANKRD31, JAK1, SLC25A20, NTN1, MOB2, DNAJC30, LAMA2, HADHA, BTAF1, ADGRD1, ZC3H3, PXDC1, ZNF585A, NETO1, AFF3, DPYSL5, AGBL1, DGKI, CLNK, PPARA, PARD3, INSC, GDAP1L1, IHO1, ENTREP2, RUBCNL, MYO18B, XKR7, C1S, ACTR5, IFT43, SLC12A8, SLC1A3, DCTN2, FIGN, ADRA1B, ST6GAL1, DPP6, OPHN1, OXR1, RAB22A, DNAH8, IFT140, PXK, RAB3C, RNF150, VPS26C, SLC29A2, CAMK2A, PTGER3, CDC42BPA, OPALIN, DLGAP2, SNRNP48, IMMP2L, LIPI, KCNIP4, CATSPERB, RAD18, CDH4, ACBD6, SLC26A8, KIAA1210, VPS35L, PTPRD, KCNB1, RMDN2, SLC27A5, BEND7, DNAAF9, ANKRD55, CATSPERE, SLC8A3, MAP7D2, GALK2, RAB3IP, CDC45, ATP8B4, MTR, ADAMTSL1, EPB41, ESRRG, FLT3, ASAP1, HIRA, PDE4B, RPGR, ADAMTS2, CLDN14, TXK, PLAGL1, ZNF568, SMYD3, KSR1, CYP4B1, TGS1, ECM1, SIRPA, HEPHL1, IFT54, SMG6, RPAIN, CA10, RIMS1, CTNNA3, AOAH, CNOT1, PRKN, FCRL2, WDFY4, GARRE1, GPR176, PADI2, WWC1, CFAP95, GPM6A, SEPTIN6, MIDEAS, ENAH, TAF5, SSX2IP, ANO3, SLC35F3, KDM4C, NR6A1, AHCY, AKAP13, ZNF473, NCS1, TBC1D5, ITPK1, SLCO4C1, ZNF107, TDRD5, LIG1, CTSO, POLR2B, MOB3B, PSEN2, SPTLC3, GRIK1, EFHC1, COL27A1, GRIA1, KLHL29, PBX4, GABRB3, SCP2, SERPINB11, ARMH3, FHOD3, DLG2, BCO2, SCFD2, WWOX, PLCB4, LDLRAD3, KIF1A, TANC1, TCERG1L, JAKMIP1, CCDC110, PAX8, ABLIM2, AFF2, TCF7L2, MBP, SUPT5H, INPP4B, SLC25A26, GOSR2, OTOF, HDAC4, SULT4A1, THADA, DGKH, SOX5, CDH8, EPC2, DGKD, GALNT17, ADAMTSL3, EML1, SAMD12, ILDR1, GALNT11, ZFAT, TMEM151B, DNAH9, SEPTIN11, ABCC6, LHPP, DIAPH2, QRFPR, APAF1, ATP6V0B, PID1, SMOC2, CALM1, LRCH1, SRPX2, MACO1, MYO3B, KIF16B, KCND3, STRIP2, TP53BP2, MIGA1, PAN3, ITK, MTHFD1L, CADM2, BTG4, TMEM40, OPCML, B3GALNT2, RIMS3, DENND1A, MAP2K5, ACYP2, ALDH1L2, BMPER, KLHL1, TMEM132B, TNFSF11, TSPAN16, LRP11, KCTD20, KCNJ15, RYR1, FRMPD4, TTLL11, RALGPS1, KCNAB1, MYO16, PDE11A, CCND3, CHST12, PIGN, ZNF823, PPP1R36, IFT88, PRDM16, SH3PXD2A, RNF144A, SH2D4B, ATRNL1, HCRTR2, ZNF420, ARMH4, CHSY1, ANXA4, PXN, LEF1, NRG1, DNAJB13, UNC5B, SPATA13, IL1RAPL1, SPPL3, KCNH5, FARS2, EEA1, RNF220, IQGAP2, BAZ2B, SYNPO2, TENM2, GBP7, GSG1L, FMNL2, NFIA, TBC1D8, IQSEC3, NLRP8, ADAMTS14, FCRLA, FRAS1, NRF1, DPYD, LCORL, BICD1, LTBP4, C22orf39, GLCE, ARID1B, AMFR, CNBD1, ANK2, GRM7, EPHB1, DCC, DPF3, WDR49, KCNQ1, CEP97, KLHL13, EDIL3, AHCYL2, DOCK1, EML6, UBE2L3, SLIT3, POLR3B, SLC7A2, PON2, ATP8A2, ITGA9, CAMK1D, RORA, RGS7, MXI1, TLX1, CYP19A1, CELF4, FGF18, GABRA5, CNGB3, EXT2, OPA3, SYN3, EPB41L4A, ST6GALNAC5, KCNK12, FMN2, N4BP2L2, DGUOK, ADAMTS17, PTPN22, ANKRD26, LIMD1, SPATA6, BCKDHB, FMN1, ZBTB16, HDAC8, NOCT, ADCY3, STAB2, MGAT5, PEAK1, LONRF2, OSBPL3, SPANXN4, GMPS, UGT2B7, SLC4A8, HCN4, SLC15A1, TTC3, IMPA2, CPPED1, PRKCA, CES5A, POC5, ITPR2, PTPRO, TBCK, PAFAH1B1, NCKAP5, MEAF6, NRXN3, FAM107B, ERC2, CLRN1, TLE1, RIMS2, IL34, LIPN, WWP2, KIF6, DBT, LAMP3, CIMAP3, INTS1, L3MBTL4, CD36, SNCA, SLCO1B1, SBF2, NMNAT2, RGP1, HUNK, PUS7, COL25A1, TET2, VWA3B, RNLS, PDE3A, DHX33, LNX1, SNX9, INSR, C12orf56, KIAA1958, MON2, ZCCHC2, CLASRP, SLC2A9, GPR26, HPS5, FYCO1, PNOC, MUC19, BLOC1S6, IGSF11, MLH1, TMEM9, TMEM132D, CPM, UQCR10, PDGFC, STXBP5, JAKMIP3, ADAM29, SH3BGRL2, C5orf34, UBAP1, KCNMB2, CSRNP3, PHACTR2, PPP1R9A, SLC35D4, SRSF4, MICU1, DROSHA, STPG2, SDK2, ARL8B, SORL1, ATM, SORBS2, PIK3CB, PAPLN, ANXA6, BMP7, ADARB2, SGSM2, PLLP, CDH1, TNC, ATP8A1, DNAH2, OSBPL1A, KSR2, PDSS2, ARHGAP17, LUZP1, RCAN1, PACC1, FANCC, ATP2C2, KCNQ3, SPAG16, NCALD, SNX10, HIBADH, FZD3, CHN2, ZMAT4, PSD3, BCAS3, MAGI2, TULP4, ZXDC, FGD6, REC114, FUBP3, ADGRE1, CCDC40, SLC25A13, SGMS1, PLEKHA6, FBXW8, HIVEP2, KATNBL1, PPP2R2C, ADCY2, VGLL4, KCNN3, HS6ST3, VAV3, NARS2, UNC13B, EPHA10, CD38, DTD1, NELL1, RELL1, ELF2, PAQR5, NALCN, PDE10A, NR2C2, CCDC7, CASZ1, CD276, CRYM, ASTN1, SLC17A1, UST, IQGAP1, DRC3, COL24A1, MICAL3, DGKB, LSAMP, RYR3, CCDC81, PSEN1, KIAA1614, VTI1A, GPC5, SH3RF2, RBM20, CPNE8, LIMCH1, RBM47, EPHA3, TSBP1, GOPC, CTNND2, UTP18, MUC12, MORN1, PDE9A, COL4A6, CADPS, PAQR7, NAPRT, GNL1, CACNA1C, WDR47, COL19A1, PEX5L, HELB, TNFRSF21, FRMD4A, CDC42BPB, PTPRT, BTBD9, TMEM232, STXBP4, FRMD3, TBCD, ROCK1, VAT1L, GRIA4, UNC5D, CPQ, ATG2B, SLCO3A1, B3GNT2, TOM1L2, FAM184A, ABTB2, UNC13C, SEPTIN9, SLC5A12, MCTP1, EZH1, STAU2, MBNL2, RAB11FIP2, LPCAT1, RFTN2, PPAT, ALDH1L1, SAP30BP, SFMBT2, SLC22A1, PPFIBP2, SP110, ARHGEF28, SIPA1L3, SHANK1, SMARCC2, SCMH1, MLPH, NIPSNAP1, MROH5, RSRC1, KDM2B, NAV3, OSBPL6, PARP11, DHX35, ST8SIA2, RBBP8, CRX, ZNF484, TGM4, NLRC3, ABCG1, EVC, VIPR2, ZDHHC17, CCNP, TNR, PJA2, JCAD, HEATR1, LY86, LDLRAD2, SUGCT, ZNF365, TTC21A, LRRC4C, AGER, EFCAB5, EFCAB6, AGTR1, GPC6, WDHD1, PLEKHM2, TBX5, CREB3L2, SLC9A8, TRAPPC9, SIAH3, DCLK2, FGF12, KL, CDIN1, ALG5, GJA3, WDR35, LHFPL6, MAN1C1, ITGA1, ROCK2, OSBP2, ADGRG7, CD55, ROBO4, ATPSCKMT, CLSTN2, CETP, REV1, TMEM71, SPI1, CERS6, TAFA5, SORCS2, DOC2B, COLEC12, FAM47E, SERPINA3, GLP2R, PRKCE, GNAL, LHFPL3, CRYAB, CEP295, EPM2A, DCAF10, WFS1, AQR, KCNK9, CA9, SRPK2, PTPRG, TJP1, HTR3B, CCDC93
Column: 13059_2015_660_MOESM2_ESM.xlsx-Supplementary_Table_2-Bin_Intragenic_to_Genes

Genes (116): TSHZ2, CLCN6, COL27A1, CDH23, OPA3, ZXDC, PEX5L, SEMA3A, SLIT3, MGAT5, DRC3, CUX1, BEAN1, ITPR2, MLH1, CPQ, KIF6, FAM114A2, NIPSNAP1, NLRC3, CELF5, FRMD7, MACROD2, GSTZ1, NTRK1, ATM, SPATA6, LTBP1, GMPS, ZNF107, NLRP8, ARHGEF40, PAX8, SDK2, CCNP, C15orf62, TTC3, TNC, GPR176, NELL1, SEPTIN6, KPNA4, CACNG8, CSAD, PADI2, SCML4, LPP, MUC19, SLC39A12, ACSL1, CA9, GBP6, C22orf39, CADPS, AKAP6, TLX1, VAT1L, SLC22A1, COL4A6, DBT, CHAMP1, UQCR10, NAPRT, DUSP22, ECM1, FCRLA, IDH3A, CRX, ATP1A2, ADGRE1, ANXA6, CAPN5, HEPHL1, KCNA6, CHST12, SLC6A5, UGT3A2, SDK1, DTD1, PSEN2, NAV2, MYH13, SCN8A, MUC12, NTRK2, CDK6, TMEM151B, MON2, CFAP95, ANKRD26, TF, LARS1, MAN1C1, PTPN22, XDH, SPATC1L, SERPINB11, STRIP2, SLC29A2, KIAA1210, TXK, EFCAB5, DNAJC30, ATMIN, ZNF441, ZNF585A, RAB31, PPFIBP2, BEND7, RAB11FIP2, SYNE2, EPHA10, BSDC1, PKD2, CETP, WFS1
Column: 13059_2015_660_MOESM2_ESM.xlsx-Supplementary_Table_2-Exons_overlapped_by_Bin

Genes (74): DPP6, SCAND3, TAS1R2, ATOH1, RXRA, UQCR10, GALC, DUSP22, ANKRD33B, NDUFA6, HMX1, UBQLN2, MRPL15, ELF2, TIAM1, ZNF469, APCDD1, C9orf72, SYNJ2, ACTR3B, PHF2, TLX1, DHRS2, CD5, CAMK2A, USP12, SDK1, ARB2A, SMOC2, CYP2E1, TRPC4AP, CDKN3, ACTRT1, CREB3L2, ABCC2, ERCC4, ZNF138, ZC3H3, DNAH8, OR2V1, AKR1E2, SPATC1L, NUP153, RBM19, LRRC4C, NFIC, MCF2L, PLG, LRMDA, MINK1, PRKCQ, CCNE1, MYOM2, SFT2D3, DCAF12L1, ARPC3, GNRH2, CCNP, CENPW, DLGAP2, CFD, KIF13A, SLC25A16, AP4E1, CSTF2T, SLC30A5, H2BC14, IGSF21, RNF138, RASGEF1A, MTERF4, FGFR2, ELFN2, NCOR2
Column: 13059_2015_660_MOESM2_ESM.xlsx-Supplementary_Table_3-GS1_Symbol

Genes (72): GLO1, COX15, SOD1, SMARCAD1, LIMS2, FAM53A, MAP3K4, A1BG, VAPA, TARS1, MRPS26, PLD2, OR2V2, CHRM3, WWC1, MEP1B, SCARB1, SYCE1, CCNB1, ELF2, TGFBI, DAP, GPN3, XRCC2, KCNMA1, PASK, MRTFB, IRF4, URI1, HAND2, CNIH1, SMARCA1, DCAF12L2, FOXK1, ZFPM1, PAX8, NUP153, ZNF236, KBTBD11, EDEM2, JPH4, ID2, ELANE, ACTL8, ATE1, CYTH4, H2AC14, MOB3B, KIF13A, CSGALNACT2, GPR65, GSDMD, ETV6, ARSI, TTC9B, ZNF273, MYOM2, ARL4D, ZNF467, ACTR3B, KIAA0825, VPS37C, PABPC1L2A, LYPLA1, ZMAT5, CELF5, FTCD, SNX9, ERICH1, GNAO1, DACT2, TET1
Column: 13059_2015_660_MOESM2_ESM.xlsx-Supplementary_Table_3-GS2_Symbol

Genes (77): UVSSA, UBC, ZNF492, MROH6, KAZALD1, PRR32, CUTC, LPA, SMDT1, ZNF117, CABP7, TDRP, PSMB6, NHLRC1, CPZ, SULF2, ZNF497, FXYD4, UQCRFS1, NPR3, OXT, GPX5, FAM8A1, PRB2, MAP3K10, KLHDC7A, LSS, SPPL2A, SCRG1, H3C10, MED16, SMAD5, THBS2, FAM120AOS, BTBD9, PPP1R7, PSD4, AP5Z1, NOCT, KBTBD11, ZNF862, OCRL, PROCR, NAP1L2, CENPH, AKR1D1, AP1G2, TBX5, LRRC4C, KRTAP5-5, MBP, FAM216A, F7, CCDC200, RPL21, PGA3, GPR17, SLC6A7, SLF1, HPGDS, TCEA1, GMFB, C19orf12, MFNG, GFRA2, NCLN, PRKG1, IFNK, SCAF4, ALDH4A1, RNF125, TXNDC2, NSMCE4A, XRCC2, TRMT11, DNA2, RARS1
Column: 13059_2015_660_MOESM2_ESM.xlsx-Supplementary_Table_3-GS3_Symbol

Genes (71): CD5, ANKRD33B, H2BC14, LRMDA, PRKCQ, PASK, SMOC2, LSS, OR2V1, PTPRA, AKR1E2, SLC30A5, CENPW, ZNF138, DUSP22, SNX9, GSDMD, PHF2, FAM53A, GLO1, ERICH1, CSTF2T, MRPL15, CDKN3, PLG, DHRS2, GALC, MED16, CYP2E1, ATE1, ATOH1, KBTBD11, UBQLN2, ZNF467, DCAF12L1, KIAA0825, ELF2, UQCR10, ELFN2, TLX1, EDEM2, ACTRT1, CCNE1, KIF13A, SDK1, SOD1, ABCC2, ERCC4, SFT2D3, RNF138, ARSI, GPN3, VAPA, ZNF469, CSMD1, RBM19, PLD2, RASGEF1A, SLC25A16, HMX1, USP12, SCARB1, SCAND3, C9orf72, ACTL8, NDUFA6, ACTR3B, CCNP, PAX7, A1BG, CELF5
Column: 13059_2015_660_MOESM2_ESM.xlsx-Supplementary_Table_3-GE1_Symbol

Genes (72): CREB3L2, XRCC2, ID2, NCLN, ZNF138, TBX5, FOXK1, TAS1R2, CCNB1, KLF8, ZNF236, MAP3K4, TDRP, PAX8, AKT2, LYPLA1, DAP, GNRH2, SPATC1L, SMDT1, TENM2, DCAF12L2, VPS37C, NOCT, ARPC3, GPR65, URI1, KCNMA1, KIF13A, APCDD1, JPH4, RNF125, SYCE1, WDR33, GPX5, PROCR, CYTH4, PSMB6, H2AC14, DNA2, MCF2L, AP4E1, DNMBP, ASCC2, IRF4, ARL4D, IFNK, ZNF497, CSGALNACT2, TARS1, GRID2, FAM120A, BTNL9, SMARCA1, CNIH1, IGSF21, LRRC4C, PRB2, DACT2, UBC, NSMCE4A, SCAF4, PABPC1L2A, MTERF4, MROH6, TGFBI, HAND2, CAMK2A, KIAA0825, MYOM2, CFD, SHISA9
Column: 13059_2015_660_MOESM2_ESM.xlsx-Supplementary_Table_3-GE2_Symbol

Genes (73): RUFY2, FTCD, MEP1B, SYNJ2, C19orf12, MFNG, ELANE, FBXO25, TCEA1, CCDC200, GLTPD2, MYH7B, NPR3, ALDH4A1, PRR32, PGA3, GPR17, CABP7, NAPRT, FAM216A, KRTAP5-5, SNED1, KRABD3, DLG5, MBP, PSD4, THTPA, TRMT11, ZNF492, UQCRFS1, CPZ, GFRA2, TXNDC2, MRPS26, HUNK, CUTC, ZNF273, SCRG1, RET, OR2V2, LINGO2, WDR5, H3C10, PRB1, ZFPM1, S1PR4, UVSSA, CENPH, KAZALD1, SMARCAD1, DNAH8, NAP1L2, SLF1, F7, AGPAT4, AKR1D1, MGARP, NUP153, KIDINS220, PHETA2, MRTFB, ARHGEF10L, NHLRC1, GMFB, OCRL, TTC9B, FGFR2, ARHGEF10, WWC1, TIPE3, SLC6A7, SULF2, THBS2
Column: 13059_2015_660_MOESM2_ESM.xlsx-Supplementary_Table_3-GE3_Symbol

Genes (34): CREB3L2, PRKG1, PAX8, MED16, CCNP, KIAA0825, TENM2, DNAH8, MCF2L, UQCR10, A1BG, DUSP22, KIF13A, CAMK2A, NDUFA6, PASK, ZC3H3, SPATC1L, RNF138, CELF5, SDK1, PTPRA, MOB2, CYP2E1, DLGAP2, RASGEF1A, SNX9, ELF2, PRKCQ, ZNF138, LRRC4C, TLX1, ANKRD33B, ABCC2
Column: 13059_2015_660_MOESM2_ESM.xlsx-Supplementary_Table_3-Bin_Intragenic_to_Genes

Genes (8): SDK1, CCNP, UQCR10, CELF5, TLX1, PAX8, SPATC1L, DUSP22
Column: 13059_2015_660_MOESM2_ESM.xlsx-Supplementary_Table_3-Exons_overlapped_by_Bin

Genes (9): AKAP12, HLA-DQB2, LRRC14B, PRDM9, ATP5F1B, PLD6, SPART, PAX8, ZFP57
Column: 13059_2015_660_MOESM2_ESM.xlsx-Supplementary_Table_7-gene

Paper: PMC4464629
